Paper: PMC9304781
Source: Rummagene, which extracts columns of genes from supplementary tables. Genes are given as human symbols even where the study used another organism, and not in the table's order.

Column: mmc1.docx-2-Gene_name
Caption: 20220602 Supplementary materials_final3
Genes (86): A4GALT, A4GNT, ALAS1, B3GALNT1, B3GALT6, B3GNT3, B3GNT4, B3GNT6, B3GNT7, B3GNT8, B4GALT1, B4GALT2, B4GALT4, B4GALT5, B4GALT7, C1GALT1, CHST1, CHST5, CMAS, ENTPD4, ENTPD5, EXT1, EXT2, EXTL1, EXTL2, EXTL3, FCSK, FPGT, FUT4, FUT7, FUT8, GALE, GALK1, GALK2, GALM, GALT, GCNT2, GFUS, GMDS, GNE, MAN1A1, MAN1A2, MAN1B1, MAN1C1, MAN2A1, MAN2A2, MAN2B1, MGAT1, MGAT2, MGAT3, MGAT4A, MGAT4B, MGAT4C, MGAT5, MGAT5B, NAGK, OGT, PGM1, POFUT1, POFUT3, POFUT4, POMGNT1, PPIA, RPLP0, SLC35A1, SLC35A3, SLC35A4, SLC35A5, SLC35B1, SLC35B2, SLC35B3, SLC35B4, SLC35C1, SLC35D1, SLC35D2, SLC35D3, SLC35E1, SLC35F1, SLC35F2, SLC35F6, SLC35G2, SLC35H1, SPPL3, UAP1, XYLT1, XYLT2
